Paper: PMC13277145
Source: Rummagene, which extracts columns of genes from supplementary tables. Genes are given as human symbols even where the study used another organism, and not in the table's order.

Column: v1.xml-Table_1-Symbol
Genes (7): AHRR, CASP8, CCND1, CKS1B, MDM4, MRPL21, PYGO2
